Source: Rummagene, which extracts columns of genes from supplementary tables. Genes are given as human symbols even where the study used another organism, and not in the table's order.

Genes (12): CCNE1, CDK6, FLI1, IRS2, KAT6A, MPL, MYCL, MYCN, OTX2, PDGFRA, SKP2, VAV1
Column: v1.xml-Table_1-Unnamed_4

Genes (8): EHMT1, KAT6A, KDM4B, KDM4C, L3MBTL2, L3MBTL3, SCML2, SMYD4
Column: v1.xml-Table_2-Gene

Paper: PMC4454371
